Paper: PMC10701893
Gene lists read by software from the paper's tables and supplementary files (Rummagene). Names were converted to human gene symbols, whatever the organism studied; row order is not kept.

Column: Table_2.XLSX-Selection_Estimates-Gene
Caption: among groups at roughly the genus level (see Methods) across the phylogeny (Figure 5; **Supplementary Table 2**)  Click here for additional data file
Genes (5): MT-CO3, MT-CO1, MT-CO2, MT-ATP8, MT-ATP6
